Gene lists read by software from the paper's tables and supplementary files (Rummagene). Names were converted to human gene symbols, whatever the organism studied; row order is not kept.

Genes (14): APC, BCL2, BRCA1, BRCA2, ERBB2, MLH1, MYC, MYCL, NF1, NF2, PTEN, RAD50, RB1, TP53
Column: pgen.1002483.pdf-1-Unnamed_0

Genes (11): CCKBR, FREM2, KDSR, KLHL1, MINPP1, OSBP2, REEP5, SOST, SPART, TPST1, WDR48
Column: pgen.1002483.pdf-1-Unnamed_6

Genes (94): ABCA12, ACO1, ADRA1A, AGA, AKAP4, ALCAM, ARHGEF6, ARL4A, ASB7, BACE1, BAZ1A, BET1L, C1GALT1C1, CAPZA3, CBFA2T3, CBY2, CCKBR, CERK, CHL1, CLXN, CNMD, CNOT11, CPOX, DCUN1D1, DDX52, DMRT1, ECHDC3, FOXA2, FREM2, FRMPD3, G6PD, GNL1, HEPH, HNF1B, IPO8, KCTD1, KDSR, KGD4, KIRREL1, KLHL1, LFNG, MAP3K15, MCF2L, MDH1B, MECP2, MXRA7, NCLN, NCOA2, NINJ1, NWD1, OCLN, OGT, OSBP2, PABPN1, PDE5A, PGBD2, PLP1, PRKCD, PTP4A1, PTPN9, QPRT, R3HCC1, RAB27A, RAMP3, RAPGEF2, REEP5, RIOX2, ROBO2, RPL31, RTCB, RUNX2, SAMSN1, SENP2, SHARPIN, SLAIN1, SLC1A2, SOST, SPART, SRPX2, ST6GALNAC5, TCERG1L, TECTA, TGFBRAP1, THOC2, TMLHE, TPST1, TRAPPC8, TSHR, TTC21B, USF1, WDR44, WDR48, WWOX, ZDHHC15
Column: pgen.1002483.s009.xls-Sheet1-Chromosome1
Caption: The resulting physical map contains 105 genes (see **Table S1**)  List of genes mapped, the overgos used for library screening and the BACs positive for each gene.(XLS)  Click here for additional data file

Paper: PMC3280961
